Paper: PMC12323674
Gene lists read by software from the paper's tables and supplementary files (Rummagene). Names were converted to human gene symbols, whatever the organism studied; row order is not kept.

Column: spectrum.00200-25.nxml-TABLE_1-Associated_gene
Genes (23): ABCG2 ACTB ALB ATP5MK AZGP1 BTN1A1 CRISP3 CSN1S1 CSN2 FABP3 FGFBP1 FOLR1 LALBA LPO LTF MFGE8 MUC15 NPC2 PIGR PLIN2 RNASE4 SPP1 XDH

Column: spectrum.00200-25-s0001.docx-0-Genes
Genes (29): ABCG2 ACTB ALB AZGP1 BTN1A1 CRISP3 CSN1S1 CSN2 FABP3 FGFBP1 FOLR1 KRT1 KRT10 KRT15 KRT2 KRT84 KRT9 LALBA LPO LTF MFGE8 MUC15 NPC2 PIGR PLIN2 RNASE4 RPS27A SPP1 XDH
